Gene lists read by software from the paper's tables and supplementary files (Rummagene). Names were converted to human gene symbols, whatever the organism studied; row order is not kept.

Genes (7): LRP1, ALYREF, ELK3, BHMT, KEAP1, FAM186B, PRELID1
Column: v1.xml-Table_2-Characteristic

Paper: PMC4999560
